Source: Rummagene, which extracts columns of genes from supplementary tables. Genes are given as human symbols even where the study used another organism, and not in the table's order.

Genes (5): BEND7 JUNB MBD3 PGPEP1 PPM1B
Column: 41598_2017_Article_6679.nxml--Gene
Caption: The firefly luciferase reporter constructs containing Xenopus tropicalis Dot**1**  Putative TREs and primers for generating the firefly luciferase reportersMBD3PPM1BPGPEP1JUNBBEND7

Paper: PMC5527017
